Gene lists read by software from the paper's tables and supplementary files (Rummagene). Names were converted to human gene symbols, whatever the organism studied; row order is not kept.

Genes (1558): TEDC2 TPH2 TLL1 PRODH SH2D4A TLL2 DPYS GALNT13 SLC26A1 DNASE1L3 PITX2 KIF20A PAX6 PRKCH P2RX6 IQGAP3 PROC TLE6 MYO1A NPHS1 ADGRF3 CPSF4L PSTPIP1 RUMY4 DEFB134 CFAP46 DEPDC4 FANCM ATG10 CLCNKA CASQ1 CXCR2 IL18RAP STARD4 MTMR7 NDC80 ASRGL1 CDHR5 ERC2 CENPU SLC6A12 DNAH11 DGKI CNR2 ROBO4 LYZ CRPPA ITIH2 RNF157 HIF3A NOSTRIN POTEJ ALK DLGAP3 ACOX2 LRRC20 KRT13 SLC7A4 PLA1A ACP3 ZP1 PHACTR1 MSH5 CELA2B SH2D3C PLXNC1 SARDH FTCD TENM1 CUBN AK8 FIBCD1 PDE6G RTL9 RANBP3L RGS14 CHRDL2 DLGAP2 CADM2 RAP1GAP TGM3 CDHR4 ABCG8 STXBP6 CHGA CATSPER4 KRT32 ENTPD3 SRPK3 HAPLN4 SLC39A12 DNAI1 PIK3R5 CFAP61 CPNE5 ZC2HC1B APOBEC1 VIPR2 TMPRSS11B TSPAN12 MEP1B FAM13C CAMKV TRPM3 RALGPS1 DLGAP1 PHYHIP STMN4 GH1 OBP2A SCIN MRAP2 EPN3 PLSCR2 PCP4 COLEC11 TSPOAP1 TMEM145 PTGER1 CD4 SERPINA11 RBM24 FYB1 MYL4 HBE1 ZNF726 GPR68 CD300A FSIP2 AFF3 SHOC1 ATP6V0A4 PLCH1 PLAG1 RNFT2 CENPE MSLN IL5RA MED12L NLRP12 RASGRF1 TRPV2 NRG3 KLHDC1 MKI67 ATP6V1B1 CCDC150 CHD5 CLEC17A SNAP25 PDE6B FRMD7 NAPSA SLC14A2 CPLX1 KLRC2 SKA3 POU2F2 IRF5 PKMYT1 FRMPD1 RGS3 AKNAD1 GRAMD1C RAPGEF5 HLA-DQB2 ATP2C2 GPLD1 LVRN KRT20 CNGB1 ANKAR DAB1 TOGARAM2 ADGRF5 FAIM2 ILDR2 PATL2 ZDHHC19 HPD WAS PRIMA1 HHATL CYP2A6 MID1 VIL1 CACNA1H PCSK9 BCL11A ARHGAP22 THPO CATIP KLRG1 NTN5 SCART1 CCDC170 C9orf50 TRIM6 APOA4 GABRG3 SYT12 ACSM3 PLA2G4E SLC6A13 CSF2RA F2 ALOX12B PPFIA2 SLFN12L DOK2 EYA4 DMRTC1B DNAI4 NTM CXCR5 VAT1L FLT3 FBXL13 NRXN3 ERFE SYT16 BNIP5 LGR6 SLX4 DLC1 CACNA1F PRDM14 PPP1R9A MCOLN2 SEC16B TMEM213 ATP1A2 SUSD4 TNNC1 HCRT SLIT1 ASIC1 DMC1 CEP55 GARIN5B BSX ENO4 ITIH3 XXYLT1 DNAH10 KIF21B C19orf67 SPATA21 MAP3K15 OLR1 AKAP19 PARPBP DTNA KRT39 ANKRD18A SLC30A10 BUB1B RAG1 GLS2 CPA1 DNAI7 PRODH2 EML1 SYN1 IL1R2 SPNS3 VIT MADCAM1 CRYM ANKRD35 C8orf34 GAS2 POF1B TBX1 OVCH1 ZNF112 RFX6 TMEM255B TMEM63C SLC23A1 PRKG2 LEFTY1 NGEF RAD51AP1 PNLIPRP3 SPATA17 NLRC3 ADD2 CSF2RB TMTC4 TMEM71 CACNA1D GJB7 RAD21L1 PREX2 TMOD4 MYLK3 SPEF2 ALPP HGD MGAT3 NR5A2 RHOH MGAT5B SYTL3 ZNF385D CITED1 USP18 AXDND1 PRCD TSNAXIP1 TAC3 CDHR1 BTC HHAT TMC1 KNDC1 DGCR6 SLC15A1 BCAT1 IL17C ANO5 MBP FEZF1 FUT2 TIPE2 PANK1 CELF5 SPAG6 OGDHL LHFPL1 MUC4 TTLL7 EVPLL PLIN4 TMEM190 KLHL33 TRIM31 SLC39A4 NPAS3 FAM228A ATRNL1 EMCN DHFR MUC16 NEB UMODL1 SLC5A9 PPP1R14D APOC2 COX6A2 ENPP6 TMEM82 LYG2 PLD4 ADGRB2 PLEKHB1 CMTM2 CIITA SHC3 ZNF114 PPM1L PDZD7 ELAVL2 KLHL10 DDX25 CDH16 TTK LYPD1 FGF12 EMX1 WDR49 WNT1 MAP4K1 SPINK2 CCDC33 NTRK1 CYP2B6 FGR SPATA6L CCDC183 SYNPO NWD1 MYRIP AQP6 MTBP DISC1 SORBS2 STK32B TOP2A SYT15 IL5 LDB3 CLEC7A PLPPR1 RASGEF1C PITX1 CPB1 BTBD8 MCF2 SOX5 NT5DC4 PGC SLC4A8 CYP2C8 CCDC169-SOHLH2 SPATA7 FBN3 CCDC88C FMN1 ELOVL6 RDH12 SIT1 ADPRHL1 ODAD1 TMEM117 DNAH12 PSD SLC35F1 DLGAP5 TARM1 SEPTIN3 ART3 NYX ZNF560 ESPNL ALDH1L1 EPHX4 KNTC1 RGS7BP ZSCAN4 SH3GL3 EPHA7 MPP4 PFKFB1 PNMT EPM2A DOK7 PRKCG SLC22A16 SLC9A3 TICRR GCGR QTMAN CEACAM16 DNAH5 FSTL4 SLC9A2 MOGAT3 DNAH14 TCERG1L OOEP AK7 PNMA2 CIMIP2C C16orf96 DIAPH3 EEF1AKMT1 NOVA2 C11orf65 GLDC CYP26C1 CDHR2 STRC SLC26A4 ALDH5A1 DNMT3B FGGY KCNK4 GOLGA6D RASAL3 SOSTDC1 CYP2A7 DRC1 SKOR1 ST6GAL1 CFAP92 BRIP1 CATSPERE RHCE PTPN22 IL7 NIM1K C10orf105 DRC12 EPHA6 PSCA DEPDC1B LTK SAMD14 SPTBN4 ARID3C LRAT ATP10A PNPLA5 SLC22A13 CLIC5 GOLGA8N SLC16A10 SFTPD P2RX7 CPLX3 ZNF365 CHODL SLC1A2 SPMAP2 GLI1 RGS6 TTC16 SEMA6D DISP3 AMY1C KLRC3 ZFR2 BTBD16 CENPI HK3 TTLL13 TEX35 EFR3B DLL3 PMFBP1 CC2D2A SRGAP3 CDC45 KRT4 F5 PTPN20 MYOCD LRRC28 MAG PRDM16 PTPRB ZNF705A ASPM NALCN MSH4 UNC5A RGS20 SLC5A2 PIEZO2 SAMD13 CARD11 FER1L6 PCSK4 STPG2 MLIP KIAA0825 CCDC69 SPATA4 REEP2 RIIAD1 DEPDC1 NTRK3 CCDC81 VWF CES4A YBX2 CYP39A1 OSM SLC27A2 GPR143 CD36 ENTREP2 EXO1 RLN2 NUF2 DNAI2 GIMAP5 SANBR GNA14 NTNG1 CDH19 DPP6 BCAS1 CCR7 SSC4D SMYD3 ALOX5AP DPF1 FGD3 VSIG10 TCAF2 LEKR1 SHMT1 ELOVL2 ARHGAP19 TTLL10 C5 ANKRD24 MTMR8 DRD2 NAALADL1 SULT6B1 ESR2 USP6 KCNJ12 MATK GBP7 ARSL ZNF730 ZNF775 TNFSF13B CDHR3 ZDHHC11 RET HOXB5 ABCC6 FAM3D DGKG MYH7B MCMDC2 NKAIN3 RAPGEF4 CAPN8 IKZF3 EMID1 TRABD2A ASGR2 DCT CPA2 CACNB2 LRRC4C CHIT1 CPNE4 PLCXD2 NCR3 FXYD7 WBP2NL TP53TG3 PGM5 CLCA2 MPP1 AMHR2 CREG2 NUP62CL UPK3A CAPS2 KIF19 NLRP13 RIPOR2 AMY1A TBR1 TCP11 P2RY6 ATP1A3 ARX TH GRHL3 PDE11A VSIG1 SPINK4 FMR1NB ZBP1 CFAP65 TPTE2 KCNS3 RAD51B PROKR1 SKAP1 KLHL32 PAX1 MYEOV ANKRD18B DCBLD1 MPPED2 TTC39A TRPM8 DQX1 ZFYVE28 CFAP144 SLC4A4 PLB1 SLC19A3 ADAMTS19 IL22RA1 ZNF736 EXD1 C20orf173 ADAMTS14 DNAH6 TAGAP SLC39A5 TTYH1 BBOX1 GIPC3 FANCD2 IQCF1 SLC38A8 GNB3 TMPRSS4 TNNI3K DCHS2 PTX4 DNAH9 SIGLEC15 SERPINC1 EYA1 ANKRD30A PLCE1 VWDE USHBP1 ANLN MCF2L2 TNIP3 RIMS2 KIRREL2 ABCC12 PNCK PPP2R2C DUSP15 RSPH10B TFR2 LMAN1L CATSPER3 AK5 ENPP3 ANKRD34B CCDC110 NCF1 PRSS36 FBXW10 KIAA0319 GABRR1 OTX1 IFIT3 SLC5A8 ECT2L MPL ARHGEF15 PDE8B GINS1 RUMY2 SYTL5 CR1L FPGT-TNNI3K ANKS1B SLC37A2 TTC23L CHRM3 ABCG2 IZUMO1 ETV3L AMBP AFP PKIA RBM20 CCDC158 TMEM151B TEKT5 CFAP20DC CLGN SLC44A5 MYBL2 CYB5R5 COL23A1 CLCNKB MCTP1 CYP4F12 CLEC18C GABRB3 STPG4 CD160 ROPN1 ASB5 NECAB2 HOXB6 IGFL2 CCKBR LRRC69 ZNF491 CCNB3 LGI3 CTRB1 CNTNAP2 SV2C WDR38 CABP4 DUSP19 ACSF2 CYP3A4 PDE2A ATP8B4 TMPRSS9 EPHA8 EXTL1 ACSL6 SERPINI2 DHRS2 SPATA9 MEF2C ACKR2 UNC13A LPAR5 NOL4 DNAJB13 SLC26A9 MYO15A CSMD1 SEC14L6 GNAT1 NRG4 GLTPD2 GFRA3 ABCC9 C1QTNF6 CYP11A1 CFAP77 TMC7 C4BPB CCDC178 CENPF SLC30A3 FUT6 RASGRP1 EFCAB5 P2RX5 COL22A1 PPEF2 VWA3A NCAN TRIM46 GIMAP8 SLC5A11 CA3 WDR17 MUC6 ADAM22 ABCC4 CHRNA7 EQTN F12 MYH15 DNAAF1 DLEC1 HAL VXN ADSS1 CIT FBXO24 CRACD DENND1C SERTAD4 OTOA HBG2 EPSTI1 BICDL1 KIF4A LRP1B FAM184B SH2D4B HYKK CARF CLCN1 CC2D2B FSD2 GOLGA8M TBX21 CSGALNACT1 IGF2BP3 PROK1 MFAP3L OVOL3 CFAP52 SLC4A10 DEUP1 RIPPLY2 MOBP RNF128 BUB1 CD19 KIF18B MYRFL PIF1 MTTP PRG3 VGF ANO7 LEMD1 NAALADL2 SLC13A2 GBP6 LHX6 SLC6A15 PGAP4 JSRP1 SFTPA2 CENPM ZNF221 IQCH SIM2 VTN ZNF618 SYT5 BFSP1 SPIN2A IL31 CAGE1 WSCD1 DNAH7 LMTK3 PGLYRP2 EXOC3L1 BCL2L14 MYO7A LYPD6B KCNAB2 SLC38A4 CAMK2B MUC17 ABI3 UPK2 CD163L1 C20orf141 EFHB GOLGA6C SPC25 AANAT EPB41L1 NSG2 DYSF ITGAX MMEL1 PXT1 RNF32 SCAND3 WDR31 LRRIQ4 KCNAB1 B3GALT5 ANGPTL6 RNF175 ADORA2A DCDC2 RAD51 TTC9B ANO2 EPB41L4B RSPH10B2 AMY1B CCN6 CATSPERD KRT40 CD247 SLC26A8 RNASE13 SNX24 TDRD1 COL28A1 KIF17 TPRG1 CDCA7 KIF12 HERC3 GLYATL2 ATP8B3 ACE KCNIP2 BTK HPSE SLC30A8 HORMAD2 TXK DMBT1 RAD54B GSDME ZNF385B SLC19A1 LCT CFAP54 PHEX TROAP IMPG2 PLAC1 MAPK12 TRIM54 MTUS2 LOC400499 SGSM1 NCF2 GYG2 GOLGA8J ANKMY1 L1CAM ZSCAN5C NT5M TIE1 KCNJ10 LCA5L ADGRV1 ST8SIA5 SLC15A2 ADAP2 TMC8 NRXN2 ABHD1 SPDYC KCNH4 SH3GL2 BRCA1 BCO1 MYL3 ASB11 UGT2B7 ROBO2 WFDC3 EN1 KALRN LAMP3 SPINK5 KLRK1 NRROS RSPO4 TNNI1 CDC25C CNGA1 AGBL2 PDE1A FAM131C C1orf167 PCLO GRIN3B PLAC8 PXDNL LDHAL6A ADAM23 MEIOB S100A5 CCDC15 LDHD GRIN1 SOX30 FHIT ZNF438 EML5 COL4A4 DLG2 KLK3 HABP2 COL20A1 CNDP1 STON1-GTF2A1L PRTG MYCBPAP NCKAP1L BLNK JAKMIP3 CASKIN1 CERS3 TVP23A LRRC14B RYR1 ZNF674 SMUG1 TPX2 FNDC1 SLC25A21 FGL1 BAALC ACOT11 AIFM3 FAM227A IFI44L SLC4A9 GAD1 ADAM11 HAVCR1 OSCAR LRMDA HTRA4 KIAA0408 PFN4 SPTB TRPM6 ANKRD31 C4orf36 ZHX3 DUOX1 SCN11A INHBE CDH15 ARHGAP40 INPP4B ZMAT4 ZNF214 MTAP KHDC1L LCK ANKRD7 TACR1 ACADL KNL1 SLA2 E2F2 PACRG ITGA7 VSX1 OIT3 CACNA2D3 DISP2 ASAH2 TTC6 HNF4G MUC5B LST1 EPHA10 CFTR DMGDH COL4A3 ADAMTS6 LPO CACNA1B GAB3 PAH PIGC NAV3 GRM8 SPOCK2 MYO16 GOLGA8R IL36G AOAH NEK5 PLIN5 SRRM3 VSIG8 C6orf58 PHOSPHO1 IP6K3 AKR1D1 SGO1 CNTD1 AFF2 CFAP276 PRR5L SCRG1 GOLGA6A CACNG8 SHD TM4SF18 SCN5A TNFRSF13C CCDC30 EHHADH HYDIN TMIGD2 LCN10 ANXA9 SAXO5 HSD17B6 KLK4 CDCP2 TAF7L TMEM232 TBXAS1 PRSS55 LGI2 TPPP2 CRYGN ST6GAL2 FOLH1 SCN4A IL20RA TBX4 PABIR3 UTS2B VWA5B2 RUNDC3B ANO3 NCKAP5 THEM5 SV2B SLC9B1 PRAM1 ESCO2 PPFIA4 SYT9 LOXL3 PMEL MDH1B AGBL3 SNAP91 FLVCR2 CNTN6 KRT86 MYO1F ARHGDIG FMO5 ARMH1 AKAP6 IL17B UCMA ESRRB UPP2 SIDT1 FAM170A CLDN16 EDA FAM107A TMPRSS6 CRIP3 TDRD5 ABLIM2 AGXT2 GGACT CDH26 CFAP57 PEAR1 CUX2 ADGRG6 GRAP CCDC88B CNTLN ARHGEF6 RPGRIP1 LY6G6F COL9A2 DCST1 EGF TLCD3B TP53TG3C CRHR1 KIF26B GARIN2 BLM KRT85 ABCA12 BCAN UNC79 VAV1 HRC ARHGAP9 ZNF573 TLDC2 ST6GALNAC1 SYNGR4 SYT1 CECR2 ACOT12 AMDHD1 MELK GLT1D1 RAD9B CYYR1 KIAA2012 LYLDT1 SEPTIN12 MMP20 UBASH3A COL25A1 CR2 ARHGAP28 NCAM1 FRY LAPTM5 FLT1 TTC34 SLC2A5 KLHL3 DNAH17 CNTN4 PRSS3 NMUR2 LYL1 CMPK2 DPPA5 TNFRSF19 PAX8 DNAAF3 MMS22L F11 ST8SIA1 ELMO1 FCAMR TET1 PTCRA GSG1L STPG1 COL24A1 LCN12 CNNM1 CASP5 ZNF215 DOCK2 PKD2L1 PAGE2B KY PRR29 GPR158 PAK3 ADAD2 HSF5 SPATA32 IGSF23 PEBP4 GFI1B TNFSF11 DCDC1 SPATA22 ZIC2 SLC16A12 MYB TMEM144 IGSF1 ATP13A4 CATSPERB DNAJC22 POLE2 CRYBG2 METTL18 SLC11A1 MACROD2 VOPP1 SCN9A STKLD1 BRCA2 HEPHL1 ANXA13 ACCS MMP21 ADGRG2 STAMBPL1 ITGAL MCUB TSGA10 SUSD5 KCNQ5 RANBP17 RERGL CCL25 CSMD2 GRAPL IGSF22 IGFBPL1 TG MCF2L DNAH8 KIF15 SOHLH2 SP140 RGR RSPH14 GOLGA8K ATP8A1 LYRM9 KLK11 ZNF541 ERICH6 NUP210L CRYBB3 SLC51A CABP7 C3orf22 CD300LG PKLR MAPK10 CNR1 PPARGC1B NR1I2 ADGRL3 CSRNP3 UBE3D CARMIL2 SDR42E2 PDIA2 POTEE EFCAB6 SHANK2 PLA2G4F NLGN4X PIK3AP1 MECOM HVCN1 KIF25 GRIK2 HCN4 CTNND2 HORMAD1 COL21A1 C1QTNF9 NECAB1 GNLY MFSD2B FOXM1 ZP4 NLGN1 KLHL30 ZNF391 AKAP3 DOC2A CYP1A2 CIBAR1 SELP RNASET2 FAM227B GP6 MEGF11 GRIK4 SACK1A NREP RGS12 EXD3 EFCAB8 POFUT3 C3orf18 CA7 MBNL3 FGF14 PLA2G10 GOLGA8Q DPF3 CCDC148 CIMAP1D C10orf90 CNTRL USP44 NOD1 SLC35G6 TAFA2 RCAN2 GABRD SYT14 SLC34A3 ACAP1 MB GRIN2C NCALD SOX6 C7orf57 ZAR1 KRT37 LUZP2 VASH1 CLDN12 MUC13 PLA2G5 PFKFB4 CHRNA9 KLK13 MYPN GRID2IP GNAO1 CFAP97D1 CNGA4 CFAP44 MMP13 KCNH2 PLXNA4 KIF6 TULP1 DPY19L2 GIMAP4 TGM5 FCRL6 LNX1 REN APBA2 GFI1 GALM PLA2G4D CCDC7 CYP3A43 IZUMO1R MARCO PLK4 PCP2 AHNAK2 STK33 CACNA1A ITGAE RGS11 SCUBE3 ZGRF1 PIPOX ZNF662 AGMAT ST8SIA6 BTNL9 GRIN2D TRERF1 APC2 M1AP TRIM50 ERBB4 WEE2 ABCG4 MAST1 SH3TC2 ATP13A5 ZYG11A SLC28A1 CXorf58 PRELID2 OTOGL PRKCQ MEFV HOXC10 CCDC169 DNAH2 ASPG NFE2 SCAMP5 DHRS9 C4BPA A2ML1 CLRN3 LIPJ LEF1 TPH1 MAST3 MKX SLC6A11 TMEM156 CAPN11 FYB2 TESMIN NRK SLC26A7 LFNG KCNA2 TAS1R2 NDUFAF6 PLCB2 BAIAP2L2 IL2RB ZSCAN1 TMEM44 XKR9 DMTN STK31 MCIDAS CYP19A1 ARHGEF4 DOCK3 KCTD19 C6orf118 RUMY1 KEL AGPAT3 SYNPO2L AFG1L SLC6A7 PDZK1 LHX5 REXO5 STAB1 CALY BPIFB1 CATSPERT ADRA1A SYK IPCEF1 MPO SLC26A3 CCDC171 AQP4 ADAM28 LMTK1
Column: ncomms7351-s4.xlsx-myo_vs_stem-like-ID

Genes (1555): NCAM1 PLSCR2 ANO3 CASP5 C4BPB IL31 TTYH1 HOXC10 EFCAB5 EPHX4 MEP1B HCRT ANKMY1 SPIN2A SLC26A4 CCDC171 WAS LUZP2 GLT1D1 C10orf105 ANO2 ACP3 PAK3 ART3 USP18 KNL1 RAD51AP1 GYG2 ATP1A2 ABHD1 OLR1 DMC1 PPP1R9A CERS3 SLC19A3 ATP1A3 FAM13C P2RX5 KIF17 ASAH2B ASB5 ARX CYYR1 LYPD1 ADAMTS19 SPATA32 NECAB1 ZP1 ALK FRMPD1 CNTN4 NCKAP5 MEF2C NLGN4X RUMY4 THPO TRIM31 GIMAP8 LRAT KLHDC1 PRSS50 EML1 BPIFB1 NTRK3 MSH5 LRRC14B SLC14A2 KCNIP2 AKAP3 ILDR2 EXD3 PPP2R2C SLC6A13 SLC35G6 LRRC28 HLA-DQB2 VGF DMRTC1B COL9A2 TBX4 KY ABCG2 TCERG1L GBP7 CCDC15 SPMAP2 ZGRF1 HIF3A SPC25 DNAI7 F12 MPP1 APC2 TERB1 DNAH5 ZIC2 TTC6 LY6G6F FRMD7 CACNA1H KLHL32 BTBD16 TOP2A RAD9B SPATA22 MGAT3 SSC4D MCF2 CDCA7 PEBP4 TAGAP LRRC69 C19orf67 VASH1 TICRR ELOVL2 SPAG6 SCN11A GGACT ADGRG2 DOK7 VIT CDHR5 CHD5 SGSM1 FGL1 DUSP15 CFAP54 ABLIM2 KCNQ5 ABCG4 IP6K3 EXTL1 CATSPERE ANGPTL6 ADGRF5 CYP26C1 CYB5R5 MMP21 PIEZO2 CUBN SPATA7 C9orf50 DOCK2 PMFBP1 TOGARAM2 TMC8 TLL2 MEGF11 ZNF775 ZNF662 KCNAB2 ZMAT4 INHBE SLX4 CIITA PDZK1 GRIK2 IL5 CUX2 DENND1C ATG10 CD163L1 RAD54B DEFB134 ACSM3 IQCH GNAO1 PCP2 SLC26A3 CACNG8 ITGA7 SPINK5 COLEC11 ZNF385D NALCN LCN12 SH3TC2 MTAP IL7 CDHR2 TSNAXIP1 WDR38 ST8SIA5 SCRG1 CLCA2 RAD51 SLC5A11 DRC1 LFNG ATP10A MPO EHHADH CATSPERT ELOVL6 BCL11A ZNF112 EPN3 ENTREP2 ADPRHL1 FAIM2 HTRA4 NFE2 CHRDL2 KIF25 OSM FCRL6 MUC16 CCDC169-SOHLH2 SLC25A21 TP53TG3 PDE6B NOL4 BCL2L14 DMGDH C4BPA DOCK3 CLEC18C COX6A2 CTRB1 MYBL2 BAIAP2L2 EPHA7 ASRGL1 PIK3AP1 CFAP77 PPFIA4 ALOX5AP CRYBG2 FGD3 ZAR1 THEM5 RGR LOC102724197 EPB41L4B KIF26B SOSTDC1 TNFSF13B CARMIL2 EXOC3L1 AIFM3 PIPOX CALY APOC2 PLIN4 GOLGA8J PLCB2 SLC26A7 ITGAL CARF PRKCH IQCF1 CDCP2 GRIN1 AGMAT CIMIP2C SLC39A5 HOXB6 ARSL PITX1 ZNF541 SAXO5 EMID1 CENPU RNASET2 PAX6 BAALC ATP13A5 CPNE4 CENPE TLCD3B BUB1 TAS1R2 CNDP1 LGI3 CHRNA7 KLRC3 RGS20 CNTNAP2 STMN4 TNNI1 HHATL DOK2 MBNL3 ITGAE MCOLN2 DCBLD1 GRAP ANKRD7 KIF15 MPPED2 DLGAP3 PROKR1 CNTD1 CLCNKB RANBP17 C6orf118 CCDC81 ADGRL3 PRR29 LPAR5 ZSCAN1 DNAJB13 SPIB IL20RA CENPI PXT1 GARIN2 MFSD2B C1orf167 PLXNC1 RASGRF1 PSTPIP1 SELP KRT39 SLC2A5 CFAP44 POTEJ MYB KCNA2 DMBT1 SLC44A5 ABCC4 NCR3 SCN9A TRIM46 SIDT1 SLA2 SH2D4B CXorf58 CA7 GPR143 GLTPD2 NR1I2 UPP2 CYP39A1 EPM2A KIF12 FBXL13 LIPJ LRMDA CCDC88C DUOX1 LCN10 COL21A1 SLC15A1 PRODH2 CYP2C8 SLC7A4 CAPN8 GLI1 SYTL3 ANKRD20A1 ZNF365 BRCA1 EYA4 IL18RAP ADAP2 PLAG1 PDIA2 ENO4 CMTM2 TET1 IGSF1 CIT WDR49 FAM107A PABIR3 OSCAR PANK1 NLGN1 DLG2 EFCAB6 ZNF391 SCN4A ACOT12 AMHR2 GFI1 ROBO4 ACCS MAPK10 ABCA12 DCHS2 LEF1 ASPG AK7 SLC38A4 KLRG1 HAVCR1 UNC13A LDHAL6A NCF2 RERGL SCIN DNAH2 CFAP144 PDE6G DLEC1 HSF5 CCDC148 GRIN3B RNF175 TPH1 HRC PLAC1 CYP2A7 KRT86 MMEL1 ASGR2 NEB ANXA9 SH3GL3 TTC23L AFF3 PGBDF ADGRG6 KIF21B SAMD14 MEFV LGI2 NUF2 DNAH14 SLC23A1 KIF18B KCNAB1 DAB1 HSD17B6 OTX1 WSCD1 MSLN CELF5 SCN5A PDE1A IL2RB REN PLIN5 TESMIN DACH1 SPATA9 DEPDC1 CC2D2A ENPP3 FXYD7 IL17C HAL MELK PRCD TNFRSF19 DEUP1 PRSS3 ABCC9 ADAMTS14 RAD51B NAPSA LEKR1 EEF1AKMT1 CLRN3 IFIT3 LRP1B GLS2 NCF1 TAC3 ADAM11 MID1 PLB1 ARHGEF4 CACNA2D3 ST8SIA6 CFAP20DC PDE8B PAH SIM2 STRC CABP4 GFI1B AXDND1 FHIT IKZF3 PLA2G10 KRT40 VSX1 P2RX6 VAT1L KIRREL2 VWA3A ADAM22 USP44 GPLD1 ZNF674 MATK SHC3 PRKCG RAD21L1 OTOGL CSF2RA IRF5 GLDC PNLIPRP3 OGDHL MCF2L2 DMTN TCEAL6 B3GALT5 PSCA CD160 DNAI1 F2 MACROD2 SLC22A16 KNDC1 RNASE13 MUC17 KCNJ10 UMODL1 ROBO2 C6orf58 NTN5 SKOR1 NMUR2 C10orf90 TBX1 ZFR2 DGCR6 MTMR8 TRIM54 TNIP3 VOPP1 ECT2L VWF KRT4 UGT2B7 SLC26A9 ADGRV1 CRIP3 S100A5 MEIOB SEBOX ARHGAP40 SNAP91 MTMR7 PKD2L1 CAPS2 FAM184B CFAP52 SLC5A2 TRIM6 BTBD8 DNAH7 ITGAX RGS14 SPTB CRYM UBASH3A TPPP2 SNX24 STK31 C3orf22 ASAH2 KCNS3 SLC4A10 FLT3 TRERF1 FGGY STARD4 FLT1 TMPRSS6 SLC9A2 LCK PTPN20 CPB1 DNAH11 COL4A4 DPY19L2 KIAA0319 LMTK1 VSIG1 SORBS2 HCN4 FYB2 DNAH10 ALDH1L1 CATSPER3 GNA14 CCDC150 NRXN3 SLC9A3 PROK1 XKR9 ARHGAP9 CNNM1 SOHLH2 FPGT-TNNI3K GAD1 CHRM3 CDH15 CNR2 PNCK COL24A1 TPRG1 ARHGAP22 GCGR TMEM156 ATP6V1B1 SNAP25 ESR2 SKA3 NOX5 IMPG2 NUP62CL MAPK12 DRD2 EYA1 ZNF618 CYP11A1 ARHGAP19 RGS11 CACNA1A SLC6A15 MYO1A MYO16 SGO1 PFN4 RGS6 IL5RA SMYD3 KLHL3 C1QTNF6 AQP6 SYT14 C11orf65 NKAIN3 SLC11A1 TMEM232 TDRD1 SYNPO2L AKAP6 C7orf57 ESPNL KIF19 CXCR5 ATP8B4 CLDN16 ADAM28 CD4 METTL18 NOVA2 TENM1 MCTP1 TRPV2 CFAP65 UNC79 CD300A CD19 ANKRD24 ERICH6 NLRP12 TTLL13 ZNF573 ELAVL2 CCDC170 NDC80 ZNF726 RHCE PPM1L DTNA ST8SIA1 QTMAN MOGAT3 STON1-GTF2A1L SRGAP3 LHFPL1 RAPGEF5 HVCN1 RAG1 DEPDC1B SRRM3 FMR1NB MYLK3 GABRR1 CXCR2 ZNF114 MCF2L RSPH14 PKIA PAGE2B PDE2A KIF20A PPP1R14D CES4A LHX5 ACOT11 PARPBP CYP2A6 SHOC1 RSPH10B2 CDHR3 SP140 RBM24 GLYATL2 PPARGC1B GNLY DPF3 DNAJC22 MYH7B RASGRP1 TRABD2A GP6 SLC5A8 GABRB3 PNMA2 AMBP SLC35F1 PHEX DCDC2 TDRD5 CCDC69 DISP2 TMEM151B ITIH3 CLEC7A TMEM117 CRYGN TACR1 GRM8 MADCAM1 VIPR2 ANKRD18B PKMYT1 CRHR1 SOX6 COL23A1 KLK11 TMC7 AMDHD1 ARHGDIG KLRK1 NRG3 DLGAP1 NAALADL2 SCUBE3 CHGA CSF2RB CLIC5 KCNH2 PLEKHB1 KCNK4 RAPGEF4 TTC34 CR1L FGF12 SLC13A2 MRC1 RPGRIP1 IFI44L RASGEF1C TMEM144 PCSK9 TBX21 RGS7BP BLM APOA4 TPH2 ARHGAP28 TMEM190 CFAP46 CCDC158 MUC4 ZNF730 CCR7 ARMH1 MCUB NYX MAST3 PRKG2 ERC2 ANO5 RUNDC3B SLFN12L HERC3 PCSK4 TMC1 DISC1 CENPM POF1B CASKIN1 TMEM145 CHIT1 LYRM9 TEX35 SLC30A10 CCL25 STXBP6 PRSS36 DQX1 CDC25C SERTAD4 IGF2BP3 SPINK4 FGR SRCIN1 CEP55 ADGRB2 CACNA1D RGS12 ATRNL1 SYK MFAP3L TPX2 SPINK2 CENPF DPP6 SOX30 IPCEF1 SLC6A7 PMEL SERPINC1 IL17B E2F2 GABRG3 JSRP1 EVPLL BCO1 CHN2 TTC39A ABCC6 UNC5A DNAH8 POLE2 GRIN2D FANCM ZHX3 SLC4A9 KLRC2 PRODH TLL1 VWA5B2 CARD11 HPSE SANBR MYO1F SH2D4A TNFSF11 MAP4K1 CYP1A2 HABP2 KIAA0825 EFHB LGR6 MAST1 C1QTNF9 HNF4G PTX4 KNTC1 FAM131C F11 CCDC39 CPA2 HK3 KCNJ12 AK8 NCAN CRACD ARHGEF15 TPTE CADM2 CCDC30 MRAP2 NRROS AMY1B KIF4A DMRTC1 WDR17 PRDM14 LDHD DNAAF1 COL4A3 DGKG MSH4 LRRIQ4 COL22A1 PNPLA5 DPPA5 FNDC1 BCAT1 PRSS55 WBP2NL NOSTRIN OBP2A SH3GL2 STAMBPL1 AFG1L NTRK1 TAFA2 WDR31 TMEM44 TIE1 DCDC1 CPSF4L EXD1 DUSP19 GH1 RYR1 PRTG IL1R2 TPTE2 CCKBR NRXN2 CREG2 ASIC1 LEMD1 FAM228A AQP4 KCTD19 LMTK3 NLRC3 PLK4 SLC39A4 MYRFL NLRP13 CA3 ATP8A1 PCP4 MMP13 MYL3 CEACAM16 GBP6 MYL4 CRYBB3 KRT85 EMX1 IL36G DIAPH3 CSRNP3 CIBAR1 PKLR CD36 FER1L6 MTTP CYP2B6 ANKRD31 AGBL3 SH2D3C SHMT1 OVCH1 CCDC178 NCKAP1L BFSP1 FTCD EPSTI1 TMPRSS9 MAG C3orf18 FUT2 CNTN6 YBX2 GARIN5B CLCNKA RAP1GAP HEPHL1 KRT13 CTNND2 LCT ANKRD35 SPOCK2 ADAM23 ZNF560 PRR5L KCNH4 TBR1 HGD FCAMR CLCN1 FYB1 LOXL3 MYOCD CPA1 ADGRF3 RIPOR2 SLC34A3 ST6GAL1 PLXNA4 ELMO1 CACNA1B MKI67 EGF SPATA4 CIMAP1D BRIP1 ACE ZYG11A ABI3 CYP19A1 CMPK2 SPATA6L VSIG8 CFAP57 EDA EFCAB8 COL28A1 ADORA2A ZNF215 CNTRL DLGAP5 PACRG PPEF2 MUC5B CSGALNACT1 NGEF TNFRSF13C ATP2C2 CYP4F12 MECOM LST1 ALOX12B TMEM63C SYT15 SERPINI2 PLCH1 ANKS1B KRT32 ADAD2 C8orf34 IGSF23 OIT3 SLC5A9 FSD2 LRRC4C SLC1A2 LDB3 GAB3 PLA2G4D GPR179 FAM170A SLC27A2 CPLX1 SUSD4 ZDHHC19 ZNF705A DYSF CFAP276 ACSL6 TTC9B SOX5 APOBEC1 CCN6 TP53TG3B PGLYRP2 TRPM6 SLC28A1 SAMD13 DHRS9 XXYLT1 RNFT2 NTNG1 LCA5L ETV3L CDHR4 SPDYC UTS2B ZNF491 MMS22L CSMD2 ATP6V0A4 PREX2 TMEM82 PHYHIP CNR1 SLIT1 BCAS1 AKNAD1 CATSPERD FGF14 HYKK GRIK4 ANKRD30A ZNF438 CYP3A43 COL25A1 RHOH CITED1 CCNB3 HYDIN ESCO2 RIPPLY2 FBXW10 KIF6 ANLN SLC39A12 NUP210L PHOSPHO1 KLK3 RLN2 TEDC2 CPLX3 PRIMA1 SMUG1 PRDM16 SLC15A2 CASQ1 TMOD4 TTLL7 SLC19A1 GAS2 FEZF1 GIMAP4 LAPTM5 SLC26A8 CHRNA9 KRT20 GOLGA6D CCDC110 ST6GAL2 KIAA0408 COL20A1 HAPLN4 KEL MARCO PLA1A MGAT5B PLAC8 PRELID2 FMN1 VSIG10 GINS1 AHNAK2 MAP3K15 SIGLEC15 MUC6 ZNF736 HBE1 RCAN2 AKR1D1 NECAB2 P2RX7 AANAT VAV1 IZUMO1 MYRIP SIT1 TNNC1 SEPTIN4 LAMP3 MCMDC2 BTC PDE11A DLC1 ACADL CPNE5 POFUT3 TIPE2 MUC13 SPATA17 MMP20 EMCN TGM3 TRPM3 ACSF2 RALGPS1 IL22RA1 ZNF385B PRKCQ EFR3B MYPN NWD1 CELA2B TBXAS1 BCAN GALM M1AP SYT1 GSG1L CHODL BICDL1 SULT6B1 NEK5 F5 DCST1 TCAF2 TLDC2 GABRD PGAP4 ALPP PRAM1 BRCA2 ARHGEF6 DDX25 DNAH6 CD247 UCMA GPR68 GSDME SLC4A4 RIIAD1 PAX8 PLCXD2 UBE3D GOLGA6C EPHA8 DNAAF3 LYPD6B RTL9 CNTLN FSTL4 ZDHHC11 NR5A2 PLA2G5 MKX SLC30A8 DNMT3B SYTL5 TULP1 RGS3 SLC37A2 SLC30A3 FOLH1 TTC16 DNASE1L3 TFR2 CCDC33 BNIP5 PTCRA DCT MTBP MYO7A ACOX2 SYNGR4 CCDC169 ZP4 TH ANKRD18A RNF32 NOD1 GNB3 DNAH17 TMPRSS4 FSIP2 CATSPERB PATL2 CAMKV TRPM8 KLK13 SLC6A12 MTUS2 USHBP1 AMY1C GJB7 NCALD GRAMD1C ROPN1 SLC38A8 OTOA POU2F2 ABCG8 PNMT RBM20 GIMAP5 L1CAM RANBP3L PLA2G4E ANKAR CLGN DNAH9 AOAH NR2E3 APOC4 AMY1A DOC2A REEP2 TARM1 HBG2 NPHS1 DEPDC4 ZSCAN4 TEKT5 IQGAP3 SLC6A11 RUMY1 RASAL3 LCN6 WNT1 LPO ADRA1A GRID2IP FOXM1 CYP3A4 SYT9 EXO1 CATIP CNGA4 ADAMTS6 SHANK2 RDH12 CFTR EPB41L1 PGC PITX2 DISP3 PEAR1 RSPH10B AFP RET CCDC7 CACNB2 MED12L STPG1 NT5M BBOX1 NDUFAF6 SPEF2 TSPAN12 SHD SYT5 MYH15 SV2B ANXA13 MDH1B HORMAD1 PIGC ZNF221 AGPAT3 AGXT2 PAX1 VXN FAM227B INPP4B CDC45 GRIN2C SLC16A10 PDZD7 SLC16A12 CCDC88B MOBP CNGB1 FRY TG DGKI PROC RUMY2 ADD2 RNF157 SLC4A8 CC2D2B STK32B UHRF1 MYEOV SLC26A1 CECR2 SACK1A RIMS2 MBP TXK ARID3C NRG4 MYO15A NRK CATSPER4 LEFTY1 RNF128 SYT16 MLIP ASPM PFKFB1 CFAP61 PAK6 HPD SKAP1 UPK2 SFTPD USP6 PTPRB CACNA1F TCP11 ATP8B3 STPG4 SPTBN4 PLD4 FMO5 PCLO ENPP6 TAF7L BTK CAPN11 BTNL9 KLHL30 TMEM255B CD300LG ENTPD3 GOLGA6A BUB1B AK5 GFRA3 IGFL2 NT5DC4 AKAP19 ZFYVE28 TMEM213 DLGAP2 ERFE EQTN MPL SYN1 HHAT SCAMP5 TTLL10 ZBP1 CRPPA PTGER1 A2ML1 CDH16 BSX CLDN12 FIBCD1 RSPO4 ZSCAN5C TM4SF18 PIK3R5 FBN3 MPP4 STAB1 OOEP LRRC20 TLE6 CLEC17A UPK3A IZUMO1R MYCBPAP AFF2 VIL1 CFAP97D1 ESRRB TSGA10 CCDC183 DLL3 ERBB4 ASB11 EPHA6 BLNK TMTC4 FBXO24 FUT6 ZNF214 SEC14L6 GRHL3 GALNT13 CFAP92 ANXA8L1 PGM5 HORMAD2 C20orf173 LYZ SRPK3 AGBL2 SV2C CR2 DPYS CDHR1 CABP7 KALRN STK33 STKLD1 LTK TMEM71 SLC9B1 CAGE1 PSD SERPINA11 NREP KLK4 ALDH5A1 STPG2 HOXB5 PFKFB4 ODAD1 CNGA1 SPNS3 P2RY6 TROAP CSMD1 SCAND3 NAV3 PXDNL LHX6 NPAS3 KLHL10 EML5 SLC22A13 JAKMIP3 MB EN1 LYL1 NTM GNAT1 PLA2G4F DHRS2 WFDC3 ANO7 SEMA6D CDH19 DHFR SDR42E2 APBA2 LNX1 SPATA21 GPR158 DNAI4 VWDE C4orf36 TGM5 SFTPA2 FAM3D LYLDT1 KLHL33 DRC12 IGFBPL1 FANCD2 DPF1 SARDH CDH26 ANKRD34B ITIH2 ZC2HC1B PTPN22 TTK LMAN1L SYNPO DNAI2 IGSF22 WEE2 NAALADL1 ATP13A4 PPFIA2 TSPOAP1 CAMK2B ABCC12 PIF1 TRIM50 ACAP1 TMPRSS11B C16orf96 EPHA10 KRT37 ST6GALNAC1 SYT12 C5 PLCE1 ADSS1 SUSD5 PRG3 RFX6 GIPC3 TMIGD2 LYG2 PHACTR1 TVP23A DNAH12
Column: ncomms7351-s4.xlsx-myo_vs_stem-like-Name

Paper: PMC4346612 (part 3 of 4)
